Paper: PMC12298355
Source: Rummagene, which extracts columns of genes from supplementary tables. Genes are given as human symbols even where the study used another organism, and not in the table's order.

Column: viruses-17-00872.nxml-Table_1-Primer
Genes (7): ATP5PF CD1A CD1D F2 F3 F5 F7
